Gene lists read by software from the paper's tables and supplementary files (Rummagene). Names were converted to human gene symbols, whatever the organism studied; row order is not kept.

Genes (9): FOXO1 OCLN WWC1 FOXA1 FYN AKT3 GATA3 TOP2A CENPF
Column: APJCP-25-1803.nxml-Table_2-Protein

Paper: PMC11318819
